Source: Rummagene, which extracts columns of genes from supplementary tables. Genes are given as human symbols even where the study used another organism, and not in the table's order.

Genes (6): CDC25A GAPDH MYC CCND2 IL2RA PIM1
Column: HEM3-8-e70001-s017.docx-2-Gene

Genes (56): PRDM1 IL2RG WT1 SMC3 PIM3 FANCB DNMT3A HTATIP2 MYCN MDM2 TKT PTPN3 KMT2A TSPYL2 GPT MYC ALB KMT2D CALR FLVCR1 KRAS NPM1 TP53 SRSF2 ZHX2 RHOA RHOJ CDKN2A PMCH ROS1 STAT3 DNMT3B CYGB RUNX1 IL10RB NRAS U2AF1 AXL ARHGEF1 BRAF PIM1 GATA2 BCL2L1 MCL1 IL2RA PIM2 FLT3 IL13 HRAS HDAC8 CEBPA TPO CDC25A TET2 ASXL1 KMT2C
Column: HEM3-8-e70001-s028.docx-0-ABCC

Paper: PMC11603092
